Paper: PMC7689337
Source: Rummagene, which extracts columns of genes from supplementary tables. Genes are given as human symbols even where the study used another organism, and not in the table's order.

Column: mmc1.docx-0-Unnamed_0
Genes (8): UGT1A1 CYP3A4 ABCC4 SLCO1B3 SLC22A1 ABCC1 ABCB1 SLC22A8
